Paper: PMC3775497
Source: Rummagene, which extracts columns of genes from supplementary tables. Genes are given as human symbols even where the study used another organism, and not in the table's order.

Column: nihms447516.nxml--Gene
Caption: genes and eight intergenic loci. The list of genes and SNPs genotyped are in **Table 5**  List of genotyped markers-TSHBPAX8EPHA4THRBTTC21AHSPA4LPDE4DPDE8BCGAHACE1PDE10ATMEM196NPSR1PPP1R9ASLAZDHHC21GNAQFOXE1MED27ABOTSHRDIO3PTPRTSLC16A2
Genes (24): ABO, CGA, DIO3, EPHA4, FOXE1, GNAQ, HACE1, HSPA4L, MED27, NPSR1, PAX8, PDE10A, PDE4D, PDE8B, PPP1R9A, PTPRT, SLA, SLC16A2, THRB, TMEM196, TSHB, TSHR, TTC21A, ZDHHC21
